Paper: PMC3833728
Gene lists read by software from the paper's tables and supplementary files (Rummagene). Names were converted to human gene symbols, whatever the organism studied; row order is not kept.

Column: v1.xml-Table_1-Gene
Genes (31): ABL1 ADCY5 APAF1 BNIP3 CD302 DACT1 DAPK1 DCC DDX51 EFNA5 ERC2 GFPT2 GIPC2 GNA14 HSPA4L IGDCC4 KCNK2 LATS1 LRP1B MAGI1 MME MN1 MSX2 OCLN PTEN RSPO1 SALL1 SLC2A14 TP73 WIF1 ZNF382
